Paper: PMC10267596
Source: Rummagene, which extracts columns of genes from supplementary tables. Genes are given as human symbols even where the study used another organism, and not in the table's order.

Column: mmc5.xlsx-NASH_SWATH_DIA-Unnamed_3
Caption: Table S5
Genes (143): HBD, A2M, ITIH4, F13B, CLU, C1QA, SAA1, CFHR4, FN1, KLKB1, FGB, LBP, ITIH3, IGFBP3, ATRN, SHBG, HBB, TTR, PF4, SERPINA5, SERPINA10, FGA, LRG1, C6, GPLD1, C1RL, BTD, APOC3, THBS1, VTN, F10, TF, SERPINC1, CFHR1, SERPING1, SERPINA6, ADIPOQ, C7, AZGP1, IGLL1, LCAT, CFHR2, C9, C4B_2, FCGBP, CFB, AFM, SERPINF2, APOC2, APOE, ITIH2, C1R, IGLL5, SELENOP, HP, PPBP, SERPIND1, F2, SAA4, BCHE, AGT, SERPINA3, KRT1, F12, KNG1, C1S, FETUB, PRG4, PGAP6, CD14, CPB2, ALB, C4A, JCHAIN, PZP, C4BPA, HPR, APOL1, C2, LUM, CA1, APOM, C8B, HBA2, C8A, FBLN1, APOB, FGG, PGLYRP2, LGALS3BP, CD5L, APOA2, APOC1, LPA, APOA4, F9, SERPINA7, C8G, PON1, APOH, AMBP, GC, PLG, AHSG, HABP2, CRP, CFI, APOA1, CFH, FCN3, A1BG, C3, ORM2, SERPINA4, RBP4, APOD, PROS1, IGFALS, F13A1, CNDP1, ORM1, C1QB, APCS, APOC4, SERPINF1, F5, SERPINA1, CPN2, C4BPB, CLEC3B, C5, VWF, GPX3, C1QC, GSN, ECM1, CP, HRG, ITIH1, UGT8, CFP, HPX, CPN1

Column: mmc5.xlsx-NASH_Zeno_SWATH_DIA-Unnamed_3
Caption: Table S5
Genes (164): ATRN, GPLD1, F2, KRT1, LRG1, VTN, GPX3, SAA4, F13A1, APOC2, F10, C9, FGG, FN1, C5, FCN3, C4BPB, ITIH4, IGLL5, PGLYRP2, FLNA, C1QA, TLN1, LPA, ITIH3, PROZ, CRP, COMP, FCGBP, IGFBP3, F11, SERPINA1, CFI, AFM, AHSG, HBB, CPN1, SERPINA4, C1S, RBP4, CLEC3B, APOC4, ALB, CFHR2, C4B_2, PF4, SERPINA7, ITIH1, SERPINF2, C1R, CFHR1, CA1, PZP, SERPINA5, GC, C3, MASP1, C4A, HPX, CD14, SELL, ORM1, ITIH2, CETP, TTR, HPR, LUM, FGA, CP, SERPINC1, A2M, MBL2, HBD, PCYOX1, C1QC, C1RL, APOM, CAMP, APOE, C7, F12, C8A, APOC3, HP, KLKB1, SERPINA10, CFB, FGB, C8B, CFH, LGALS3BP, SHBG, CPB2, SERPINF1, JCHAIN, C1QB, HRG, SERPINA3, APOA2, LYZ, BTD, C4BPA, CPN2, F9, MST1, LBP, APOC1, PROC, SELENOP, TF, FETUB, ADIPOQ, F5, PON1, BCHE, CFP, C8G, CFHR4, SERPIND1, SERPING1, PIGR, APOL1, HGFAC, KNG1, EFEMP1, F13B, FBLN1, ORM2, VWF, HABP2, CLU, B2M, SERPINA6, CFD, LCAT, A1BG, PPBP, APOB, PRDX2, CNDP1, C2, PRG4, PROS1, TGFBI, PLG, UGT8, ECM1, GSN, CD5L, CRTAC1, THBS1, AGT, APOD, IGFALS, IGLL1, HBA2, SAA1, APOA4, APOH, APOA1, C6, AZGP1, AMBP, APCS

Column: mmc5.xlsx-T2D_SWATH_DIA-Unnamed_3
Caption: Table S5
Genes (140): CP, LUM, ALB, HP, AMBP, APOA4, APOC2, APCS, ECM1, AGT, SERPINF2, CFHR2, CFH, SERPING1, APOD, HPR, APOE, CLEC3B, PGLYRP2, CFP, APOH, F5, APOC1, SERPINA7, GC, C1QB, C6, TF, ITIH4, IGLL1, ADIPOQ, C1RL, FN1, C2, PGAP6, SERPINA6, FCN3, F2, AFM, C4BPA, PZP, SAA4, GPX3, SERPINA4, SERPINA10, PRG4, APOC3, PLTP, ORM1, GPLD1, A1BG, GSN, ITIH3, CPN2, PF4, PPBP, C4BPB, CFI, VWF, C1S, CLU, C1R, SERPINA3, ITIH1, CFHR1, C8A, CRP, C1QC, LGALS3BP, APOB, C7, LRG1, SERPINF1, F13A1, PLG, FBLN1, HPX, F13B, HRG, UGT8, ATRN, SELENOP, HBA2, CNDP1, FETUB, AZGP1, HBB, TTR, LCAT, KRT1, BTD, SLC30A3, TLN1, CPN1, APOL1, SHBG, APOC4, PSMD2, C8B, C4A, APOA2, VTN, SERPIND1, F12, C1QA, CD5L, PROS1, IGFALS, ITIH2, FGB, AHSG, C9, FGA, IGLL5, F10, JCHAIN, FGG, APOM, LPA, CPB2, LBP, C4B_2, C8G, CFB, F9, C3, ORM2, SERPINA5, KNG1, HABP2, C5, RBP4, PON1, SERPINC1, SERPINA1, SAA1, CD14, APOA1, KLKB1, A2M

Column: mmc5.xlsx-T2D_Zeno_SWATH_DIA-Unnamed_3
Caption: Table S5
Genes (169): HGFAC, ITIH3, C1QC, ATRN, EFEMP1, HBA2, CLU, LRG1, C1S, PZP, APOE, CFI, C1RL, F13A1, F13B, MBL2, MASP1, C1R, A1BG, IGLL5, C4BPA, TLN1, PROZ, CFH, SERPING1, LPA, CETP, PCYOX1, APOC1, SAA4, SELL, THBS1, CPN2, MAN1C1, AFM, PIGR, APOB, ORM2, CLEC3B, SERPINC1, C8B, TTR, F10, JCHAIN, TF, F11, APOC4, LYZ, SERPINF1, HPR, BCHE, CNDP1, C1QB, C5, CFD, CFHR2, FN1, IGFBP3, CRTAC1, VWF, KLKB1, C1QA, CAMP, CD14, CP, SERPINA3, HP, SERPINA5, HPX, C8G, CD5L, LGALS3BP, HBD, CST3, ITIH1, C9, AMBP, APOA1, APOA4, GPLD1, LUM, ITIH2, MST1, BTD, SERPIND1, SAA1, COMP, C4A, C4B_2, ADIPOQ, C2, A2M, GC, HRG, SHBG, APOH, FGA, PLG, ALB, C8A, KRT1, APOL1, IGF2, IGFALS, PROS1, SERPINA1, PROC, ITIH4, C3, KRT9, B2M, CFHR4, LCAT, APOC2, KRT18, HABP2, FETUB, UGT8, CA1, ECM1, FCN3, C7, PLTP, APCS, APOA2, AHSG, FBLN1, KNG1, C6, SERPINA10, RBBP9, CFP, SERPINA7, FGG, CFHR1, LBP, F12, F5, PF4, APOD, ORM1, SERPINA4, PRG4, F9, CFB, F2, PGLYRP2, PON1, GSN, AZGP1, CPB2, PPBP, SERPINF2, FCGBP, RBP4, APOM, VTN, GPX3, CRP, CPN1, CRISP3, TGFBI, SELENOP, APOC3, C4BPB, AGT, SERPINA6, FGB, HBB
